Source: Rummagene, which extracts columns of genes from supplementary tables. Genes are given as human symbols even where the study used another organism, and not in the table's order.

Genes (18): AARS1 CAMK4 CASP7 CASP9 CCDC91 CHRNA7 DAD1 DDI2 HABP2 INPP5B KCNQ5 MTF1 NRAP PDPR POU3F1 STARD4 TNNI3K VPS37C
Column: pone.0012185.s007.doc-0-Gene
Caption: **Table S2**  22 risk genes that were validated from previous studies.(0.20 MB DOC)  Click here for additional data file

Paper: PMC2924882
